Paper: PMC11999135
Gene lists read by software from the paper's tables and supplementary files (Rummagene). Names were converted to human gene symbols, whatever the organism studied; row order is not kept.

Column: pmed.1004571.s008.docx-0-Top500
Genes (500): RPL18 IFNGR1 TMED10 ETS2 FERMT2 ABI3BP RBM39 RAB8B JUNB FTH1 APP HSPA5 HNRNPC RAP1B CHP1 SSB MYOF ATP5MG CRIM1 MYADM NAMPT CD55 SPP1 DUSP1 RPL15 MORF4L1 NOTUM MDH2 RPL35 C6orf62 SH3GLB1 FKBP1A RPL27 SEM1 SERPINA1 TMBIM6 RPS13 NUCLEOLIN CD164 PRG2 SIGLEC6 CAP1 RAB7A SLC38A2 DKK1 RAB5A GCM1 EIF3K CYB5R3 PMP22 EEF1A1 TAGLN2 ACTR2 PCBP1 YWHAB ATOX1 ELF1 NACA DNAJC3 ACTG2 HNRNPA3 BRI3 RPL18A SSR2 CXCL8 IGFBP4 FOS SNX10 TXNIP RPL9 GNAI2 PFN1 EIF4G2 ATP6V1E1 CD9 CPXM1 CORO1C PHLDB2 BZW1 ARL6IP5 RBX1 ATP5F1C AOC1 LDHA HSD3B1 H3-3A RBP1 RPL34 RPS8 VCAN TUBB4B RPS6 LSM14A PRDX5 SOD2 CSDE1 EDF1 SLC38A1 CRISPLD2 VAMP3 ITM2B PDLIM1 RPL38 IFI27 HBB GAPDH ATP1A1 COL6A3 ACTR3 ESYT2 GLUL CAPZB ZFP36L1 SDCBP RGCC ARPC2 HSD11B1 ELL2 TAX1BP1 RAB1A PI3 IL6ST H1-4 HK2 RPS28 TXN CRYAB LGALS1 HIF1A DPYSL2 B4GALT1 EFHD1 ATP2B4 IGFBP3 APLP2 SERINC3 SHISA5 EFEMP1 FBN1 TUBA1B COXFA4L3 P4HB RPS27A ITGB8 MYL9 YAP1 TNFAIP3 ANTXR1 BNIP3L HILPDA KDELR2 PROK2 PAFAH1B2 ANP32B RPS14 SPARC CD44 PPIB ARF1 RPL30 LAPTM5 APOD MYL12B FNDC3A VIM PSAP BSG HMGN1 AHNAK RPL3 FN1 IGFBP1 GJA1 IVNS1ABP F2R CXCL1 RHOBTB3 SERPING1 PLOD2 FSTL3 SEC31A CYSTM1 CHCHD2 SNRPD2 HTRA1 SELENOT ITGA5 MAP1LC3B2 IFI30 ENG LRPAP1 RPL14 CAPNS1 TSKU TUBA1A PAPPA2 PAPPA SEC61B HSPD1 RPL36AL KRT7 CD68 ARHGDIB TGM2 EEF1G BASP1 KIF5B CTSL CHMP5 ALDOA RGS2 TUBB2A IFNGR2 RPLP2 FLT1 EIF3D LUM AFF4 FLNB SARAF FNDC3B TIMP3 KDELR1 PERP PNRC1 EIF4B TM9SF2 RNASEK NDUFB4 POMP AGFG1 AP2M1 TRMT112 KRT8 AFF1 TRAM2 MFAP4 ERBIN CALU SRGN CSF3R ADAM10 DDX5 S100A8 SERPINE1 PPDPF CALR SPARCL1 LMAN1 S100A6 CCNI ARPC3 ATP13A3 TPM2 SEC61G RPS2 EEF2 CTSD SLC2A1 ADAMTS1 S100A10 IQGAP1 THBS1 MIF MYL6 ARF4 S100A9 PSMD8 PIGT VEGFA LCP1 HSP90AA1 SCAMP2 CANX TMBIM1 ACTA2 RPS19 UBC LGALS3 PSMA7 PARVA CD59 ANXA1 SERPINA3 JPT1 PTMA CITED2 CAST IL33R ATP5PO YWHAZ TRAM1 RPL17 RPS5 DAB2 RPL6 RAB1B ANXA5 CNBP LITAF COX7C NPC2 DCN ZFP36 RPS16 TMSB10 ACTN1 EZR STAT1 TREM1 TCP1 RPS7 NFE2L2 ZNF43 PRL YBX1 S100A4 RND3 BHLHE40 ASAH1 CAV1 ATP5ME SERPINB2 CHMP2A ATP5MK EGR1 SF3B6 SLPI YWHAQ EPYC EIF1 ERRFI1 PABPC1 RHOA RPL21 TRAPPC1 HMOX1 MXD1 MBNL2 PKM GLRX HSPA8 MFAP5 IL1R1 GPX3 PLPP3 SDC4 CDA FTL RPL12 GATA3 IGFBP5 TFPI RPL5 UBQLN1 CD248 GNG10 ADAM12 RPL7 SEC63 RPS3 PPP1CB RPL26 REEP5 PFDN5 CD46 CTSA LAPTM4A TMEM59 TNFRSF1A THY1 MTPN OAZ1 ENO1 ANXA2 RPS25 RPL11 ERGIC3 FBLN1 FSTL1 HNRNPK TPP1 CFL1 CCL3 EIF2S2 GLIPR1 ERO1A SLC44A2 DDX17 CGA HDLBP HEXB TNS4 DYNLL1 EPAS1 NRIP1 CTNNB1 BTG2 MAT2A SLCO2A1 CCL2 CD81 H2AC6 NUTF2 LTBP1 CD53 MRPL51 FXYD5 CD74 HSP90AB1 CNN2 CALD1 PRDX6 ARL6IP1 PCBP2 TPT1 PGRMC2 RPN2 CSNK1A1 EIF4EBP2 ALOX5AP RPL10A JAK1 CAPN2 UQCR11 TYROBP AQP9 C1QC PICALM GABARAP DSP DAD1 LASP1 ACTG1 TPM3 RPLP1 TGFBI C11orf58 CLTC NUCB2 CD63 TIMP2 TOMM7 EIF3H RPSA UGDH IL1B GDI2 ATP6V0C IL1R2 RPL13A MAPK1IP1L RCN1 RPL8 EMP3 PTTG1IP HNRNPA2B1 ATP6V1B2 RPS20 LGMN RACK1 PROK1 GM2A HPGD RNASE1 TMEM258 C3AR1 CST3 C1QB B2M HNRNPA1 GNB1 ADAMTS5 INHBA SSR1 CTSB MMP2 NFKBIA HSP90B1 SERPINE2 TNFSF10 RPL35A MT2A PLCG2 RPS24 VGLL3 ITGA6 RPS12 ARRDC3 RYBP WTAP MGST3 BZW2 TFPI2 NDRG1 COX6C LCP2 STAT3 ACTB GBP3

Column: pmed.1004571.s008.docx-0-Bottom500
Genes (496): IL4 NTS EFCAB5 BEST3 SPIC EPPIN-WFDC6 SLC5A7 TAS2R8 C1orf146 OR10R2 PLEKHG7 OR2D3 CBY2 KRTAP20-3 FNDC7 KLHL32 CYP24A1 MCMDC2 TAAR2 ADH7 DYNAP GABRR3 OOSP2 BMP10 SPATA4 ADAM7 SEL1L2 GLIPR1L2 MORC1 F13B OR6C2 CADPS OR4D2 ELAVL2 BAAT XIRP2 IFNA2 PKD2L2 CFHR3 SGCZ TEX26 RXFP2 PRAC1 CPA2 ANKRD7 ESM1 OR8I2 OR4C15 SEMG2 TSLP HAO1 PRSS58 PRR23C LIPJ FABP12 CNPY1 OR4A16 OR5T2 GPR85 DNAH14 ERICH6 TAAR6 LGI1 SPATS1 OR6C6 OR10H4 FSTL5 SAMD7 OR4F15 AFP BTG4 OR5H2 CAGE1 ESCO2 EBLN1 KRTAP3-3 OR52A1 PON1 GPR19 RRH ANKRD45 ARL14 SLC17A1 OR11G2 MAS1 IL26 GADL1 H2BC1 TAS2R16 KRTAP13-3 MEIOC SPAM1 OPRPN MYH4 C6orf118 PCDH9 OR5T1 OR6C65 CYP7A1 TEX35 IL21 PCDHB15 OR8H1 CCDC83 FOXP2 OR6C68 REC114 OR5AK2 CRIPTO FSIP2 OR4P4 OR5AC2 OR6C4 GDF3 EPHA6 SCGB1D1 CDKL4 RXRG ANKRD62 TRDN CUZD1 CLXN SPMIP2 APOBEC4 C5orf47 ASB15 SPINK7 UGT2A1 IL20 IQUB MGAT4D TMPRSS11A NEUROD6 STK31 TERB2 ADH4 DAOA TFAP2D MOGAT1 OR5B3 OR5D14 GC BPIFC LIPK BCHE POU1F1 WFDC11 RAD21L1 ZNF665 RBM44 DGKB SPACA1 LIPF GLYATL1 OR6C76 WDR72 OR13C4 MIA2 CCDC148 TXNDC8 TM4SF20 TMEM244 OR6A2 DCSTAMP TDRD5 IFNB1 SAMD13 SULT1E1 UGT3A1 AFM DUSP19 PPP1R3A OR2T6 SI SLC13A1 GLRA3 OR10X1 CATSPERB TMPRSS11B ERICH3 TACR3 SULT1C4 RP1 PNLIP SNTN SPO11 DEFB114 DNAH3 OR5L2 LRRD1 ADGB GYS2 EXD1 GRIA2 STXBP5L AMBN GRM7 SLC10A5 LRRC19 OR5B2 C1orf87 NR2E1 CPLX4 ADAM18 CNTN5 CCDC38 CNTN1 LRRC66 AKR1C4 CNTN3 CPB2 DEFB127 TAAR1 CYLC2 ATP6V0D2 SYT14 GABRG3 TMPRSS11F LRRIQ3 MUC13 RAG2 POLQ KCNH5 ZBBX GK2 RBM11 CFAP299 LRP1B CFAP210 GFRAL WDR17 LMOD3 RGSL1 CFHR4 MYO1H NHLH2 MYH8 OR5D13 TEX55 SULT2A1 TECTB ART3 ATP6V1G3 SCG3 TUBAL3 OTOGL TPD52L3 B3GALT1 DEPDC4 DCDC1 SPINT4 LIPI SLC5A8 EPHA7 OR6C70 TDRD1 CLDN24 RNASE12 OR2AP1 ADAD1 ASZ1 OR13G1 DAO OR51B4 TMPRSS11D SLCO1B3 MEPE HFM1 OR56A5 SPACA7 OR13C3 OR8H2 BRINP3 ADAM2 FBXO47 OR10J5 SCN2A SLC9B1 SLCO1A2 TAC1 OR5K4 OR13C8 DEFB128 SPOCK3 RFX6 OR5T3 RNF133 FUT9 PRSS55 GTSF1L RERGL CFTR MROH9 UBE2U VIP DEFB110 MYH1 TMPRSS15 PTPRZ1 FGL1 DYDC1 OR10A7 TYRP1 OR2A25 KRTAP19-6 ADGRG7 TAS2R7 HOXC5 EYS SULT6B1 TPH2 FPGT-TNNI3K OR52J3 ENPP5 C1orf141 MSTN HHLA2 CLCA4 SLC26A3 TMEM174 GSDMC NDST3 ZSWIM2 GLYATL2 CFAP95 SCP2D1 CCDC178 SPZ1 SAMD12 SERPINI2 OR52N4 ANGPTL5 AK7 FMO1 NDST4 CAPZA3 BOLL INSL5 KRTAP19-7 ASPA TEX36 REG1B PCDH15 DEFB112 MS4A13 CALHM4 OR10A5 SLC15A5 PTTG2 FSCB CCDC175 OR1C1 OR4K2 OR8H3 SLC17A6 OR5K2 TINAG AKR1D1 DSG4 STK32A CR2 MINAR2 TPH1 OR8K3 OR5AS1 SLC9C2 FBXO43 MMP13 SERPINB12 ASIC5 NETO1 PLPPR5 LYZL2 MTTP OLFM3 SPP2 IL23R NR1H4 OR8K5 ANO3 GABRB1 REG3A OR6M1 CLEC2A OR10A6 CNBD1 STARD6 SCN7A KNG1 KRTAP13-2 POM121L2 HEPACAM2 POTEA TSHB ANO5 OR4C16 C4orf17 TEX12 HTN3 ACOD1 OR4C3 PTH OR51A7 MLIP DEUP1 SUN3 C6orf58 UGT2B4 QRFPR IFNE SMC1B TAAR8 ZC3H11D IAPP FREM3 MSH4 CFAP206 OR4S2 FYB2 OR13C9 TECRL NPY5R PLCZ1 STATH LRRC4C XKR3 OR4C11 PPM1K RFX8 ADH6 SLCO6A1 CCDC158 CDH12 SPDYA PPP1R42 PRKG2 AMTN ADAM30 RAD9B SLC7A13 PXT1 OR6K3 REDIC1 DNASE2B MYOC OR8K1 MDH1B PNLIPRP3 MSMB IFNA5 OR1J1 NLRP14 CCDC172 C14orf39 HAPLN1 GABRG1 DEFB135 UTS2B C9orf152 OR9A4 SYCP1 TERB1 TAT SPAG17 CCR3 CDH9 CLCA1 YIPF7 NPY4R SNTG1 IL2 OR8J1 TMC2 GABRA2 TAS2R9 KRT28 GUCA1C LIPC OR1L1 GKN2 SLC25A21 SLITRK3 TMEM225 RGS21 SYNPR FABP1 ZNF726 ZPBP2 CPA6 SPINK14 GPRC6A CCDC39 RBM46 SLC25A31 TMCO5A OR4X2

Column: pmed.1004571.s009.docx-0-Placenta-enriched_Genes
Genes (70): CAPN6 H2BC12L MMP11 CGB8 RNASE12 GCM1 CSH2 PSG8 PSG6 PSG4 HTRA4 OR9A2 GH2 HSD3B1 TAS2R41 OR52E6 OR52E8 GNGT1 SIGLEC6 ADAM12 TRIM40 NPFFR2 TXNRD3 CSHL1 PSG3 ERVFRD-1 CSH1 XAGE3 HBG2 PAGE4 LGALS13 MAGEA10 LGALS16 HSD17B1 LGALS14 MTNR1B ZNF593 ALPP BLID CYP19A1 XAGE2 EBI3 ERVV-2 CGB3 AMIGO3 TFPI2 PSG5 PAPPA2 PSG7 LIN28B ERVW-1 ERVV-1 PSG11 INSL4 SLC6A2 KISS1 CGB5 MAGEA8 PSG2 ANKRD33 PSG1 PSG9 ZBTB9 GPR21 CRH ISM2 PLAC1 VGLL1 ALPG PAPPA

Column: pmed.1004571.s009.docx-0-Blood-enriched_Genes
Genes (218): CLEC7A ACSL1 CASP8 BCL2A1 FLI1 LRRFIP1 NADK CRLF3 SKAP2 FCN1 PLBD1 CYBB CXCR2 HAUS4 SEC14L1 LILRA6 N4BP1 SPI1 ZDHHC18 CXCR1 VSIR C1orf162 FGR PAK2 CYB5R4 CKLF NPL CD302 NCF4 ICAM3 MS4A6A LCP1 GBP5 STXBP2 IGSF6 CSF3R FGL2 LILRA2 AIF1 ZNF467 DPEP2 GPSM3 CCR2 EVI2B LAT2 VNN2 MYO1F CDC42SE1 AP1S2 GNLY SP110 ABTB1 FPR2 MAP3K7CL CCL5 RASSF5 PTPN6 FMNL1 CLEC4A FCER1G CORO1A ABHD5 FGD3 PRMT2IP H3C10 GMFG ARHGAP25 LAPTM5 FERMT3 FYB1 FCGR3B GIMAP4 RIPOR2 PTEN TLR8 ARHGAP30 CD300A MEGF9 SMCHD1 STK38 NKG7 FRAT2 TNFSF10 ZNF267 LCP2 GMIP PTPRC NUMB C5AR1 PF4 TYROBP LY96 TNFRSF1B MSRB1 CFP PILRA NAMPT OSTF1 LYN MX2 DGAT2 HCK ARAP1 HCAR3 CASP4 BID R3HDM4 CYTIP USP15 OSBPL11 MNDA NIBAN1 FFAR2 CYTH4 PPBP BIN2 LILRB2 RNASE6 IRF2 LILRA1 PRKCD MYD88 RCBTB2 NCF2 FRAT1 PROK2 S1PR4 AOAH ITGB2 CD58 FPR1 GZMH ADAM8 TMEM140 THEMIS2 BAZ1A NRBF2 FAS GZMA RGS2 MAPK14 GBP2 LILRA5 IFIT2 MINDY1 LIMD2 PLEK PTPRE AQP9 TMEM71 TLE3 RGS19 KCNJ2 MLH3 NMI RCSD1 TUT7 TNFRSF10C ITGA2B UBE2D1 P2RY13 ADGRE2 GZMB CTSS APOBEC3A FCGR2A PXN IL6R APOBR CSF2RB TAGAP S100A4 IL10RA NFE2 IL18RAP LYST HSPA6 CASP1 ADGRE3 ARRB2 CTBS PF4V1 XPO6 WAS ARHGAP26 TLR2 PSMB9 EHBP1L1 RARA CLEC2B TLR1 NOD2 SELL SELPLG TRIM21 KLRB1 LSP1 NAGA HCLS1 STK10 PYGL CCR1 GCA TREM1 LST1 IRF1 LILRA3 BACH1 PIK3CD JAML FOLR3 PSTPIP1 SECTM1 CTSW PLXNC1 TNFAIP2 CHST15 STX3

Column: pmed.1004571.s012.docx-0-GeneSymbol
Genes (238): AKAP19 ATP5MC2 FAM120B ATF7IP2 SRRM2 PLEC DNLZ DERL3 GAN ANKRD28 UBQLN1 PRKCQ TTF2 APOL3 PTPRCAP PATL1 ZNF384 MDK STX10 RIPK1 TP53BP2 ZNF48 USF3 PPIL3 KCNJ2 ZBED8L RRAS ZFHX2 ASPHD2 IFT25 ING1 CGN CHPF2 RAF1 TUBD1 DPYSL3 SNAI1 ITGB5 NIF3L1 AIRIM LMO2 RELL1 RIT1 NFKBIA ERBB2 SELENBP1 PLXNB1 ZDHHC24 NCAN ANKRD62 LARP6 ACTN3 EEA1 XRCC5 FGR DLL1 PLIN4 TTC7A ZNF574 NCS1 INAFM1 STOML2 HOXC9 OSBPL1A TTI2 TLR5 ZMIZ2 SPDYA HNRNPF MFAP3L RTCB LARP4 KRT80 TEX48 MATCAP1 CHKA HIVEP2 RAB1A NACA CIAO2B FREM3 TMEM9B ME1 KLHL2 GTPBP3 ME2 NDFIP1 CYP1B1 DACT3 TNFRSF10C PHF23 SH3GLB2 EPB41 GZF1 ARHGAP29 TBCC ADAMTS5 TEDC1 SNTA1 TSNARE1 CCDC88C IER2 SLC66A2 TMBIM6 LIMCH1 MARCHF9 GABRB3 CTDSP1 PHF12 CIRBP PAIP2B GALNT16 CAMTA1 ZNF790 IRF1 STRBP KDM2A HSPA5 SPNS1 TIPE1 SLAIN1 PRADC1 CFAP77 TANC1 BZW1 FBXL3 SH2B3 CTU2 CIDEB CACNA2D3 MACIR PKDCC INO80 RPL5 MARCKSL1 LMF1 MIMS2 ATP11A GMCL1 ESR1 LUZP1 PSMD3 TTLL9 ACHE GLCE THAP7 EPC1 UBALD2 RPS6KB1 FAT1 FSCN1 SETD5 THRA LYPLA1 PGAP3 TSC1 CDCA8 PLCB4 PRR12 ABHD16B WHRN TERB1 CALML6 KMT5C BEND6 RAB39A IQCC DUT TBC1D16 ADAP1 SLC9D1 SVOPL SOX8 NFE2L2 TMEM86A TGFBR3L CES2 LETM1 SLC25A36 GUCY1A1 NCBP2AS2 RHOT2 SLC16A13 NFATC4 HYAL3 ZNF438 MPP7 ATP23 PRXL2C AGTPBP1 MAP3K3 ZNF345 SVIL ZNF768 SEPTIN2 HDLBP ZBTB14 MBTD1 ARHGEF38 STAG1 SPACA6 ERCC1 ZIC2 PRKCB STARD9 PMP22 FAM81A ZHX2 OGDH TMEM151B FARSA ATF3 SKAP2 NCBP2 WNT5A FOXO6 C1RL TARBP2 DCUN1D2 MMP24 SNORC GSN KCTD1 CDC25C LRRC42 COL23A1 DPP8 SELENOV NOL7 RNF166 LMTK1 FCHSD2 CFAP141 BCLAF1 CDH22 SCRG1 ZNF541 CTF1

Column: pmed.1004571.s014.docx-0-Gene_symbol
Genes (82): KLHL2 STOML2 TSNARE1 UBALD2 BCLAF1 PSMD3 TGFBR3L SNORC SNTA1 FSCN1 RIT1 STAG1 PTPRCAP RHOT2 RAF1 TMEM9B TTC7A SELENBP1 CDH22 FGR KCTD1 TEDC1 PHF23 ZFHX2 CIDEB ME2 SUPT7L IER2 SCRG1 RPS6KB1 PLXNB1 TNFRSF10C SLC16A13 SPACA6 NCS1 PRKCQ NACA TBC1D16 APOL3 SELENOV CHPF2 NCBP2AS2 CHKA WHRN TTLL9 NOL7 RRAS CDC25C PATL1 ERBB2 TARBP2 ASPHD2 LMO2 IQCC GSN CYP1B1 ZIC2 KCNJ2 SKAP2 GALNT16 ZNF345 ZNF768 CFAP77 SLC25A36 SETD5 LARP6 MBTD1 NFATC4 AGTPBP1 SPDYA NFKBIA NCBP2 GZF1 MAP3K3 NDFIP1 RIPK1 SOX8 OGDH CFAP141 THRA MIMS2 MMP24

Column: pmed.1004571.s019.docx-0-Gene
Genes (27): OGDH RIPK1 NFKBIA RAF1 ERBB2 THRA CHKA PSMD3 RIT1 ZIC2 TMEM9B CYP1B1 TTC7A KCNJ2 FSCN1 SOX8 MAP3K3 CDC25C RPS6KB1 CDH22 SPDYA SNTA1 TARBP2 PRKCQ SKAP2 PLXNB1 NFATC4
